Paper: PMC8739325
Source: Rummagene, which extracts columns of genes from supplementary tables. Genes are given as human symbols even where the study used another organism, and not in the table's order.

Column: 18_2021_Article_4054.nxml--RBP
Caption: screened the circular sequence to identify interactions with RBPs, ORFs and IRES elements (Table **3**)  CircCNOT6L and its interactorsAGO2EIF4A3FMRPIGF2BP2IGF2BP3PTB
Genes (6): AGO2, EIF4A3, FMR1, IGF2BP2, IGF2BP3, PTBP1
